Paper: PMC3048024
Gene lists read by software from the paper's tables and supplementary files (Rummagene). Names were converted to human gene symbols, whatever the organism studied; row order is not kept.

Column: v1.xml-Table_2-Symbol
Genes (5): LIPC, PCSK9, APOA5, CETP, LPL
